Gene lists read by software from the paper's tables and supplementary files (Rummagene). Names were converted to human gene symbols, whatever the organism studied; row order is not kept.

Genes (18): STRN3, CTTNBP2, FGFR1OP2, STK25, STRIP2, CTTNBP2NL, PPP2R1A, PPP2CA, STRN4, STK24, SLMAP, STRN, TRAF3IP3, PDCD10, MOB4, SIKE1, STRIP1, STK26
Column: Table_1.docx-0-Protein_name
Caption: STRN3, and STRN4 (Goudreault et al., 2009; Frost et al., 2012) (Figure 1A and **Supplementary Table 1**)  STRIPAK components in Homo sapiens  Click here for additional data file

Paper: PMC7365848
